Paper: PMC12117265
Source: Rummagene, which extracts columns of genes from supplementary tables. Genes are given as human symbols even where the study used another organism, and not in the table's order.

Column: fphar-16-1541442.nxml-TABLE_4-Targets
Genes (12): PDIA6 TIMP3 HSP90B1 RAD21 TNF PRKCD YWHAG CD4 EIF4A2 MAP2K1 MMP14 RAD23B
